Gene lists read by software from the paper's tables and supplementary files (Rummagene). Names were converted to human gene symbols, whatever the organism studied; row order is not kept.

Genes (31): SPARC, GSS, YWHAZ, HPR, GPX3, TPM4, NAGLU, ITIH1, CPB2, TTR, PCOLCE, PON1, PCYOX1, DPP4, PDS5A, TAGLN2, TPM1, TPM3, MBL2, PGLYRP2, GOT1, ENPP2, FCN2, F5, ADA2, MAN1A1, PPBP, GC, PFN1, TMSB4X, LDHB
Column: 40170_2022_289_MOESM2_ESM.xlsx-Supplementary_Table_4-Gene
Caption: metabolomic analysis. BC patients were older than benign patients and HC individuals (52.03 ± **1**)  Additional file 2

Paper: PMC9382832
